Paper: PMC9778919
Gene lists read by software from the paper's tables and supplementary files (Rummagene). Names were converted to human gene symbols, whatever the organism studied; row order is not kept.

Column: ijerph-19-16598.nxml--Unnamed_12
Caption: The levels of individual traits (subscales) regarding the five personality dimensions are presented in **Table 4**  The level of traits of individual personality dimensions in the five-factor model in the studied group of sportsmen training team games (N = 213) (descriptive statistics)C1C2C3C4C5C6
Genes (5): C2, C4A, C5, C6, C3
